Paper: PMC6299070
Source: Rummagene, which extracts columns of genes from supplementary tables. Genes are given as human symbols even where the study used another organism, and not in the table's order.

Column: Table_1.DOCX-0-Antigen
Caption: surface markers or transcription factors were from Thermo Fischer and BD Biosciences (Supplementary Table **1**)  Click here for additional data file
Genes (6): CD4, CD44, CD8A, IL10, IL17A, SELL
